Source: Rummagene, which extracts columns of genes from supplementary tables. Genes are given as human symbols even where the study used another organism, and not in the table's order.

Genes (16): CD14, CD19, MRC1, CLEC4F, PTPRC, CD4, CD9, FCGR1A, TIMD4, CSF1R, LGALS3, CX3CR1, TREM2, CCR2, TNFSF10, MERTK
Column: 41598_2024_Article_52710.nxml-Table_1-Antigen

Genes (7): KRT7, MPO, TNFSF10, SOX9, HTATIP2, COL1A1, KRT19
Column: 41598_2024_Article_52710.nxml-Table_2-Target_antigen

Paper: PMC10810846
